Source: Rummagene, which extracts columns of genes from supplementary tables. Genes are given as human symbols even where the study used another organism, and not in the table's order.

Genes (962): CPED1, HOXA11, CDKN1B, FGF7, ZFP14, ZNF175, BAK1, IL13RA2, RIGI, CARD9, C3AR1, TAF9B, IGF2, ULBP2, ZNF596, KCNH1, FAM219B, FRMD4B, RERG, NXPH4, TCEAL1, PTPRH, TGFBR3, MVP, MSL1, BRSK1, XBP1, CDIPT, SPATA45, QSOX1, HCCS, ARHGAP19, PIK3CA, MTMR3, H2AC11, IMPA2, DLX2, ANXA9, RIC1, CXCL2, STK25, SPAG4, HOMER1, UTRN, DVL3, TMEM37, CEP290, SEC14L2, ZMAT4, TET2, ALDH3A2, JPT2, KCTD1, SH3RF2, TET3, CISD1, SHANK1, TFB1M, SGPL1, MST1, PHF13, RALGDS, PRRG4, RNF213, SIPA1L1, ACTN1, HR, FAM168B, CYP27C1, GALK1, GLMP, TNFAIP2, ATM, ZFYVE27, KDM6B, CROCC2, FEZ2, ACSL1, RBMS1, LRRFIP1, SSB, RSPO3, ABCA4, KMT5B, TEX9, GNA14, TAF1D, SMYD3, ANKRA2, LPIN2, IFI6, ZNF783, COL25A1, USP25, PARP14, MMP28, PACSIN2, GDF7, GOLPH3L, TPI1, ZMPSTE24, AGMAT, IL6, CDH10, SLC1A4, CRACDL, MN1, C15orf62, SCCPDH, CCN5, S1PR3, LRIG3, LHB, MLLT1, WIPF1, TACC1, COL10A1, KCNJ6, CXCL1, BIRC6, LNX1, PARP4, TLN1, ST3GAL5, AKR1B10, P2RX1, ZDHHC2, MEST, BTF3L4, SRD5A1, PPME1, GATA6, HERC1, STARD13, EFCAB7, CIBAR1, DNAJC13, FAM20A, KIAA1217, EFCAB11, CHEK2, CDH6, RASSF5, MGLL, PLIN4, UBE2E3, RAMP2, ALDOA, EMP3, RMDN3, DCP1A, DPEP1, DNER, ZNF644, ARHGEF6, GSTM4, GTF2IRD1, ATXN1, KIT, RHOB, SLC37A2, KLC2, EPSTI1, CALCOCO1, MGME1, SCYL3, UNC119, ATP7B, CDKL1, MTHFD1L, LMO4, LIF, CCDC190, STEAP1B, SRC, MTCL1, FAM149A, CXCL6, EHD1, ESR1, GSR, INPP5A, POGZ, FGD4, UBE2O, CERS6, FLOT1, SCNN1A, TAX1BP1, RUNX1T1, LRRC75B, SLC31A2, TNK2, MYO1D, TOB1, GBGT1, NKAIN2, FGF10, OVCH1, CRP, RFTN2, NME5, ENPP4, NECTIN1, CTSL, TBXAS1, TAOK3, CRIPTO, RAB11FIP3, INHBE, FAM180A, STOM, PGK1, DYNLT2, PAG1, INKA2, KCNJ15, RASGRP2, KCND3, FBXO41, AMOTL1, BCL2L1, PTPRS, TBC1D12, EPS8L2, PEBP4, RAPGEF4, BRD4, MED27, HDHD5, FOSL2, ZHX3, CMTM8, CDKL5, ZNF609, PDGFRA, CARD16, KDM4B, CREBL2, GTPBP6, NSMF, WWP2, MYH9, CD47, EPB41L4B, MAP4K4, LPXN, TNFRSF19, CMTM4, RAB3IL1, GM2A, H2BC12, SERAC1, BHLHE40, PPFIBP1, TSPAN14, CMPK2, ZNF436, CCDC13, MX1, CABP1, TTLL6, RAB27B, GRIA3, PHKA1, AKAP17A, DUSP8, PPP1R18, CD9, EPGN, AKR1C1, TNK1, BNIP3, IKZF2, TUFT1, MDK, KDM5B, PRRT4, PNPLA7, ZNF292, HACD3, COXFA4L2, MUS81, SAMD9, GTPBP2, MIPEP, MAP3K7CL, HABP4, CSF1, EVI2B, LRRC8E, TPD52L2, ABHD10, ZDHHC3, SUSD2, HRH1, GTF3C6, AFG1L, KHDC4, PLA2R1, ACSL5, ANO7, UQCRC1, DOP1B, DPH7, NADSYN1, LOXL2, FANK1, PCSK6, CRLF2, PHF19, CLK3, EEF1A1, PKP1, ENPP5, CLDN6, ST3GAL6, FAXDC2, IL1R1, RLF, PF4, MRPS34, RSL24D1, SIAE, LRRC34, AGRN, CBS, TJP2, ASB5, CCL7, VPS13C, GARRE1, FRY, HDAC1, IL6R, MYO1F, ATP8B4, LAPTM4B, STUB1, PFKP, NEK11, M1AP, TGM5, SLC16A1, MYO6, CEPT1, NHS, MGAT4C, RCC2, GPR39, CTBP2, DCAF15, RCBTB2, RPL22L1, C1GALT1C1, PGF, INSYN2B, CHAC1, PLPP3, LYRM7, IL7, PPTC7, HHIP, SLC61A1, TIMP3, PRMT2IP, ARID3A, WNK1, PARP6, GCNT1, PGBD1, ELK3, LRRIQ1, NCS1, PIK3C2B, NFKBIZ, TMEM248, IQCE, NAPEPLD, TTC8, MAGI1, MTHFD2, PYGB, TANC1, LONP1, VAMP5, MEGF10, PGAP6, CANX, ARHGAP22, TESK1, ADGRL2, TTL, SPATA6, TLE2, TM4SF18, LDB2, BUD31, TAF8, GLDC, RPS6KA1, SMPDL3A, EVI2A, KDM4C, ITPK1, PTPRK, SLC71A2, SGIP1, AKR1C3, DUSP16, UNC13B, SEMA4C, BRPF3, PTGFR, RILP, SCRG1, SNED1, RCL1, FZD5, ATG9A, HECW2, CCDC78, MEGF9, PKD1L1, F2R, PEAK3, CMIP, ZBTB47, BEX1, HERPUD1, DDX60L, ANGPT2, CACNB2, HIVEP1, ATF5, KCTD5, CYGB, VEGFC, FAXC, ADGRG2, ARHGEF7, CIRBP, NUDCD2, SHFL, NLGN2, CYP2D7, METTL9, RARG, PHKG1, ZNF703, UMAD1, CDK18, TGFBR1, SPTAN1, PLAC1, MAP3K9, NIPAL2, PLEKHG2, CHI3L2, PML, RIT1, C5AR2, TP53BP2, GPR146, APOL1, EHD2, ATG4C, B4GAT1, OASL, TMEM51, KRT18, PACS1, RSRC1, COL6A3, MASP1, CFAP54, COQ2, ANPEP, WNT5B, ANKRD28, DNAJB2, NUMA1, LANCL2, H2AJ, NFE2, TDG, TM4SF1, GAPDH, CHI3L1, BCL9, ALPL, CADPS, ADGRE5, CCNJL, PSTPIP1, HTR1B, BCL3, ITM2C, LAMA3, LAMB3, MRGPRF, SMARCC1, RAB32, NKIRAS2, DST, LTF, SRSF6, VPS41, RASGRP1, SLC3A2, PSAP, MAN1A1, HERC6, TECPR1, TRHDE, PIGB, SLC49A3, PFKL, EGF, OGDH, SPECC1L, KCTD3, H2BC11, ZMYM2, SAA1, MPZ, ATP1B3, DNM1, SLC36A4, CNTLN, ZEB1, NAGLU, ITGB3, NCKAP5L, SLC35F5, OSR2, SPNS2, SIX2, SULT4A1, TMX1, ALKBH5, DUSP2, SFT2D2, CAMTA2, CAPG, BMERB1, FMO2, DAPK2, DGKD, PCSK5, PTPRG, TENM4, ALDOC, CENPV, MARS1, CCN4, ITGA10, WDR45B, TMEM171, GCKR, HAS3, TNRC6B, RECQL, GALNT15, SLC38A4, OSBPL5, CCDC170, WASF1, ATXN1L, NUDT3, SAMD4A, GGT5, ADCY4, OGN, GPI, BDKRB2, SERPINE2, CNKSR3, CC2D2A, EIF1, LIPH, ZNF385D, VIT, NBL1, RBP4, ABHD2, ACSS1, NDFIP2, MARCHF10, AKR1C2, GFPT2, CAV1, TEX2, ABL1, EIF2S3, TRUB1, DLG1, MDC1, TEAD4, ARAP3, KCTD16, HTATSF1, PF4V1, PNPLA2, CD36, CSRP1, PHF8, CASP7, TMEM178A, MILR1, CD59, MAP2K1, ROS1, SLC20A1, PCSK1, KIF21A, FCRL6, AFAP1, DPP4, MAP3K5, STS, TMEM88, ARC, MID1, CD14, CNOT8, FBN2, C8orf34, IFIT3, STIMATE-MUSTN1, IL18, PLXNA2, DDX18, HAUS4, TCFL5, ABI3BP, COX7A2L, KY, SLC22A23, VLDLR, DDX60, COPS4, CCL5, ABTB3, TENM3, RILPL2, DARS1, TNPO1, ZFHX4, CARD6, FSIP1, PTK7, TRIM32, PADI2, ERLIN1, DNAJC10, KIAA1191, BLK, CCND3, LAIR1, MMD, NPY2R, LYN, DPYSL3, BNIP3L, RBM7, SAMD9L, BCL9L, ATP1A1, ARHGEF2, GLRB, STOML1, RORB, MIOS, SMARCD1, ATP13A3, PRIM2, RBPMS, KIF16B, RNF115, EPS8, HAT1, PLEKHA8, ZNRF1, CEBPG, SIM2, NOP10, ABCA9, TNFAIP1, RNF41, BDKRB1, GAP43, GALNT6, LPAR6, ENC1, IFNAR2, CARHSP1, ARHGAP18, CABIN1, PDXK, LAMP2, SVEP1, AFAP1L1, KLHL36, JAK2, UACA, ANKRD30B, CHST7, SIAH2, FGF11, TMEM164, REP15, CCBE1, TNFSF18, PHF2, DCUN1D3, NPIPB5, GLIPR2, SLC35G2, BBOX1, GAS1, ADAMTS12, SPATS2L, NDRG1, RIPOR3, KCNB1, MTHFD1, TP63, ITPRIPL1, MFSD2B, TOR1AIP1, RNF122, GDI1, NFATC4, RCSD1, UXS1, PRELID2, SERPINH1, RDH10, ARHGEF28, NTRK3, RNF144B, FZD4, APBB1IP, STRA6, CCDC68, ANGPTL2, SOX6, ARID5B, MIOX, RNF185, RTL6, SLC38A6, TXLNB, MAP2K2, NISCH, KCTD11, KCTD20, STEAP1, TMEM132A, FOXP4, PRKACB, MARCHF5, ZNF185, DSEL, GPD2, HSD17B11, SLC7A2, KYNU, SIRPA, SIX4, BMP6, TRIB2, CCND1, RGMA, ZNF358, SYNM, DOCK9, SLC7A5, AGBL3, IRS2, CCN1, DNALI1, HES2, EPHB2, ABCC6, CYP2E1, ZNF654, FUZ, WDR17, F2RL2, DIRAS1, HCK, KDM7A, RIN2, GALK2, TPM1, CD302, ITSN1, SLC22A3, ANKRD37, KDM2A, DES, THOC5, SUSD6, ABCA5, ARHGAP29, TASP1, MEF2D, EML1, BAIAP2L2, GGT7, ANKRD35, MEX3A, SELENOP, PNMA2, SLC29A4, DNAJB6, SH3BP2, ADSS1, DNAJB4, EVA1B, COL4A1, USP54, NUAK1, OSBPL10, TMEM150C, KCNT2, CHURC1, DGCR8, FAM20C, LTBR, CIMAP1B, SLC35G1, BLTP2, GSE1, PGAM1, ZNF614, DALRD3, TNFAIP6, TGIF2, SETD5, VWA5A, TMCC2, ITGB8, SNRNP35, CCDC106, ROCK1, PHF20, LRRK2, C1GALT1, RCHY1, SWAP70, PCDH18, MAGI2, SP110, HK2, SYNE1, DOCK8, GMPR, PHLDB2, RASAL2, APOE, SLC2A5, LRFN1, ZNF623, BCL11A, DRP2, NUDT6, COL4A2, REC8, FBLIM1, POLR3D, NETO2, HMGA1, MBNL3, ALAS1, C6orf120, MALRD1, UBE2QL1, CCDC69, RNASEL, USP35, CHRNA9, KRT34, MAML1, ZMYM3, ARL4D, GRB10, CEP170, PIM1, BNC1, WRN, FAM167A, BMPR1B, KLF2, DHX32, MPP2, RPS6KA3, NARF, ZNF280B, PLAT, CTNNA1, PADI1, CDC50B, HFE, LEPR, KCTD15, SYT11, SMIM29, CLSTN3, PLAU, DUSP5, BFSP1, WASF3, FRMD4A, TMEM119, CD226, PARP3, OSTF1, RARS1, RAET1G, GPT2, SPRY4, DNAJC6, DPY19L4, CNTRL, RMDN2, MELTF, CSNK1E, CNIH3, AIG1, VDAC2, KCNC3, MIDN, ALPK3, PROS1, PDE4DIP, DOK5, HSD11B2, UAP1L1, HECA, TNS3, CXCL8, TMEM87A, INTU, PPP1R15B, MVB12A, VSTM4, ANKRD29, CNR1, LHFPL6, PCNA, RUNX2, DHRS3, SAMD5, PLOD2, CTDSPL, TSR3, GYS1, SMARCA2, TTC7A
Column: DataSheet3.xlsx-Supplement_3A-1037_elements_included_exclusively_in_MSC
Caption: Click here for additional data file

Genes (1069): LTB4R, ZNF655, SQOR, NRCAM, VTN, NUDT9, PLEKHA4, SLC17A5, GLDN, DMWD, CIART, IL1B, C12orf57, COLGALT2, RXFP1, HSD11B1, SLC41A1, PPA1, SP100, ASPN, HYOU1, EPB41, ADH1B, CHCHD7, MRPL57, PIBF1, GIPC2, CRTAP, RELL2, OLFML2A, DCLK2, DNMT3B, BBS4, GLI2, RBM33, A4GALT, LDLRAD3, HNMT, RIMKLB, TCEAL9, MPLKIP, ACP5, RNF130, DYRK2, FHIP1B, PER3, TIPE3, GPR75, CCNL2, PSME1, HEXB, ZSWIM6, ATG16L2, ZNF594, DLC1, YPEL2, SLC39A8, CYTH1, PAN3, RBM43, CADM3, ERCC1, MBOAT2, VCAM1, NABP1, FBLN1, SLC4A7, WARS2, COPS8, MFSD11, CUEDC2, C21orf91, SOX9, CCDC102B, RAMP1, NBEAL2, CYTH2, HEMK1, GREM2, AGMO, KHNYN, CDADC1, OSBPL7, PITX2, EXTL2, NEK7, VEGFB, PABPC1L, APLP1, PIGA, LDB1, SRPX, GANAB, CPA4, RBM6, TIMP4, ZNF692, EPHB6, CCNT2, OTUD3, FRMPD3, PECAM1, NOMO1, FBXO36, EGLN1, RPL36AL, NDUFAF1, NT5E, INTS3, PCED1B, CACNB3, CCDC148, IFI44L, C3orf52, MARCHF4, CYP19A1, ZGPAT, CUTC, TBC1D4, MCHR1, PTGS1, FNBP4, ZNF251, CISD3, KCTD2, CITED4, MBOAT7, ZNHIT6, KRTCAP2, UVSSA, PCGF3, FRS2, GIPR, PVR, DIS3L2, SLC25A37, CTSB, ADCY3, FOXJ2, SHB, SFSWAP, PPP1R1C, GLI4, EPHB1, ADRA1D, ANKZF1, METAP1, MRPL22, PRPS1, HGF, TMEM9B, NPIPA1, ASPHD1, PLSCR1, CLASRP, MPPE1, SLAMF8, TRIM38, IFI44, IL17RC, CASP1, NTAN1, MAMLD1, GSTO1, BBC3, TMEM100, KANK2, CASQ1, AKR1A1, ARK2N, SSH1, CCDC9B, HNRNPDL, PFKFB3, STARD10, CAB39L, BEX3, VEGFA, ZNF117, HACL1, PIGL, TUG1, IQCK, PTPRJ, KRT19, GK5, PAXBP1, S100A6, SH3RF3, TBL1XR1, RBM39, IL16, STAC2, CDH13, GIGYF1, KIF3C, PTBP2, GOLGA8B, CD63, TTLL3, POLR3GL, DDX47, MTSS1, AMIGO2, MAGED4B, CDO1, CHST2, ACOT13, DLGAP4, E2F3, ADGRG6, CCL2, PIANP, TRIM47, SV2A, RUSC2, UBAP1L, CEACAM19, ACAP3, ITGB2, ABCA6, RASD2, PTGER4, TPCN1, RMDN1, BTBD19, NDST1, ASIC3, NEURL4, ANXA8, SRSF11, PIK3R1, STAT5A, FAT4, CNTNAP1, ACKR1, SCAF11, EPOP, NME3, EIF4A1, PKP4, BACH1, HMGN5, SUPT20H, SNX30, STK36, ADGRG1, APOL2, KMT5A, TMEM140, IL34, KCNK15, TCEAL4, ADAM19, INPP5J, PIP5KL1, SOCS6, OSGIN2, CDC42EP5, TMEM129, UVRAG, PLA2G4B, S1PR2, P4HA1, IFT27, CSRNP2, ALDH16A1, CNOT6, PTPN22, CIDEC, PRKAG1, SPATA18, WDR90, ITPKC, SLC16A12, ARFIP1, HDAC10, DUSP4, NR2F1, ENO2, KRT33B, ANKRD52, ZMIZ1, LIME1, AIM2, ACVRL1, CST3, NUP58, LYPD1, LRRC71, AMMECR1L, NREP, FHOD3, ARRDC2, AGAP6, RFLNB, MT-ND3, TLCD1, HPX, SLC46A3, SCARA5, ELF4, EGFL8, ST8SIA1, LPCAT3, PNISR, MYCBP2, SH3D19, PKP3, SHC2, DOK3, ATXN7, GDE1, DCN, MAST2, ADAM12, ZNF106, GPM6B, INSC, RCOR1, RIPK4, EMP1, SLC4A3, ISM1, MAMDC4, NXNL2, LSM3, NSMCE4A, STK11IP, SLC7A1, UBP1, STXBP4, IL18BP, DTNA, CCSAP, TNFRSF25, EEF1AKMT1, EGLN2, C9, C2CD2L, SPRY1, CDK8, ADRA1B, PSMB10, CADM1, MTMR4, DPH1, FBXL6, APOD, PHC2, TNFRSF1B, PPP2R5B, GSDMB, SMYD4, NAV2, CPSF7, FNDC3A, FCRLB, ASAH1, XPNPEP2, PSMB8, CBLB, TLR2, CBR4, ARG2, PMVK, SAMHD1, XPO6, DUSP23, GOLGA8A, IFFO2, MRPL34, MRPS21, TMT1A, VPS13A, NFKBID, IBTK, SRD5A3, CRYBG1, MAFG, BRD2, SOD2, MATCAP1, CALCOCO2, RGCC, TLR1, USE1, GABBR1, RAB29, APP, LAMTOR2, PDS5B, YJEFN3, AKAP13, UBE2G1, SH2D4A, ALS2CL, VMA22, ZNF217, LRBA, MBD6, NUDT5, HCN3, AGAP4, TM7SF3, MICAL2, SLC2A3, PLAC9, OGT, HLA-E, CCNJ, ARTN, SEZ6L2, SIX1, TXNRD1, PRICKLE2, FAM171A1, TPR, MALT1, METTL5, ATOH8, SNRNP70, GSDMC, RPA2, CYP27A1, MICALL1, FAM199X, FAM76B, GDPD3, PAWR, RAPGEFL1, GLRX, FOXD1, HNRNPH1, ARSG, ACP3, OTOGL, STX1B, SMURF2, C6, DIAPH2, OPCML, ERVK3-1, KRT80, GPX3, RNF144A, MGST3, TMEM131L, JARID2, NCBP3, ZNF415, TCN2, CPEB1, STK35, PRKAR2B, PMP22, ARL6IP5, GIMAP2, MITF, CLYBL, NYNRIN, HYPK, SPART, MYO16, MATR3, KLHL17, WBP1, CSRNP1, SPOCD1, FOXO1, ESYT1, LYST, COL11A2, SYNPO2L, ITPRIPL2, PRAG1, NRIP1, SLC43A1, HEG1, CDC42SE1, ALAD, PTPRF, ZC3HAV1, TCTN3, MARCHF6, IRF2, ZNF438, SLC25A23, SUN1, HNRNPD, IQCN, ST3GAL1, IER3, TMEM184A, TNIP3, KRTAP2-3, FAM219A, RPS6KA2, SELPLG, PLAAT4, FAM229A, IFI35, PLPBP, MDH1, MYO1B, TAB3, TIPARP, PLEKHN1, ARID3B, TRAF5, PLXNB3, ARGLU1, STAMBPL1, ZBED4, BRICD5, MPRIP, SMIM10, MARCKSL1, ICMT, ARRDC4, CTSO, RALGPS2, LCAT, PHYHD1, LSP1, NDUFAF8, CSTB, RAPGEF3, GPC2, GPSM2, RTP4, LRP12, RGS2, MARCKS, ARHGAP6, SPCS3, LENG8, WFS1, PAM16, TSPAN5, CAMSAP1, ABCC5, EFNB3, EXT1, MZF1, RIN3, MAX, HSPA13, TNFSF12, PAN2, PTGER2, AGER, SERTAD2, ETV1, NRIP3, BOK, TSPOAP1, FAR1, LYPD3, OTX1, PIP5K1A, QSOX2, AOX1, ANGPT1, GET4, ZFP36L2, INHA, MAOA, IL21R, SEC31B, TBX15, THSD1, KBTBD4, BLOC1S5, INO80E, GYPC, MUSK, ZBTB16, NOCT, APOB, RNF207, TMEM190, ISCU, SVIL, ABITRAM, PLEK2, PTPRN, UGCG, TXNIP, GLI1, SPON1, ROR2, GNB3, HAUS7, TNNT1, RPL36A, FAM193B, UFSP2, WNT3, DFFB, ARSK, IL10RB, COPS7A, KRTAP1-1, SIRT7, NXF1, TBC1D16, ARHGAP24, SRPX2, GPR153, B3GNT5, JADE2, CD82, PTRH2, ZCCHC24, GPD1L, LEPROT, NR1H3, ABLIM3, ADH1C, IFNE, MCTP1, TBC1D23, KRTAP1-5, RAB13, BDNF, COPS7B, DMTF1, BAALC, KCNIP2, GPHRA, MAPK6, SEL1L3, ADD3, ZNF281, ILDR2, ACTRT3, ST6GAL1, MOB1B, NDST2, RNF34, BCAT1, SS18L1, ANXA8L1, PGGHG, HYI, C7, LARP7, SLC1A5, GPR135, LUC7L, GPNMB, CRB1, TLE3, FSD1L, ETFBKMT, TRNP1, STX8, ACLY, TBC1D8, CAPRIN2, PODXL, RPIA, TMEM107, PPFIA4, SLK, GAS6, POM121C, PNN, COL15A1, PAQR5, TFPI, SCHIP1, SACK1G, AKT3, SMARCD2, CBX6, SLC25A34, EME2, PCBP4, STN1, MAST4, MGST2, LACC1, ANKRD13A, CCDC57, CPM, MME, TEPSIN, ADAMTS6, AK4, COL8A1, PTGS2, DCLK1, FAM3C, SPR, LACTB2, CAMK2N1, JAGN1, IL6ST, NCF2, CRIM1, AHNAK2, BAMBI, KIF13B, ATAT1, SYNJ2, RFX2, ZNF827, B3GALT5, MAPK8IP3, SAP18, ESD, FLNB, FLG, TIA1, KIAA0753, ALCAM, WWTR1, COA3, ASIC1, ZBTB18, CDC42EP4, NLRP1, CMBL, AHR, TFRC, ARMCX1, IGIP, PHKA2, CMSS1, UBE2D4, DOCK4, GCHFR, AMT, SDCBP, ACIN1, ZNF219, GIPC3, MEX3B, C6orf132, LEO1, EPHA2, S100PBP, INPPL1, CCDC85C, NFASC, ALPK2, SDHAF2, MYRF, SLC25A29, IL1R2, SUGP2, KIFC2, AJUBA, FUS, WIPF2, CFH, PDK1, TNFRSF21, IL17D, ARMC8, DDX17, ITPKB, SERPING1, WLS, TRPC4, SEMA3B, PPP2R3A, C1orf216, PLPP4, MEAK7, SARM1, ZNF862, GABRE, MGST1, NDUFS3, DENND11, PER1, ZNF276, KDM3A, NRBP2, PTPRA, TRAPPC2L, INHBB, JMJD7-PLA2G4B, MAT2A, NEGR1, ZFAND5, BTN3A1, CGB7, CTNNB1, AFMID, NDUFS6, PEX11B, CLSTN1, HIC2, PDE7B, GSTK1, BAG1, PRKCI, GCLM, FCGRT, IFIT2, IFNAR1, MCC, TMTC1, DGKE, NCKAP5, RSKR, LPAR1, SPTLC3, PARD3B, GFOD1, LPCAT2, TMEM229B, NFIA, MT2A, ACAD11, ZMAT3, FSD1, CALML6, NMNAT1, SEC14L5, TREX2, PSMB9, KLF15, LCOR, BIRC3, CDH2, TRIM46, MAN2C1, FIBCD1, TMEM150A, REPS2, RAD51B, KIRREL3, MOV10, FOXP1, BCAP29, GNPTG, MANSC1, SMAD9, ETV7, ATP8B1, WWOX, RASD1, ZNF778, RAC2, ERCC5, C5, GARIN1A, IGFBP2, OMD, CTSK, TMEM266, CA13, RGL2, ULK1, RBM24, GLUD1, GLCE, U2AF1L4, SYNE2, KRT81, SLC39A1, PAQR6, TRMT9B, UBE2L6, CYBRD1, TMEM198, FGF2, MYSM1, GNRH1, LIMA1, GPX1, SLA, C14orf93, CSAD, EMC1, SNX25, SIL1, PRPF39, RCAN1, CLK2, NNMT, L3MBTL1, RTN4RL1, XTBD1, CENPB, TAF1C, WBP1L, GBA2, RCOR3, CFAP44, CBX1, ZDHHC1, TLR3, ABCA8, LY75, SERPINF1, NGF, RNF170, NOL4L, NKTR, ALKBH6, TMEM47, GPRC5A, ORC3, TIMP1, LTB4R2, LAP3, ECHDC2, ERBB3, ITGB5, MAPK8, GLA, MCTS1, FRMD6, SYVN1, AARSD1, LMBR1L, OVGP1, WNT10B, APBB2, ZC3H10, MNMIP1, SLC2A1, LY6G5B, PHYH, SYBU, ALG8, ID2, DHRS7B, SOCS7, HIPK2, CROT, MED11, NT5DC3, CLMN, FXYD5, LMNTD2, SLC44A1, BCAR3, PROSER3, PFKFB4, E2F7, AXL, COA4, CLCN4, MICAL3, ANKH, DMAC1, RBM5, TMEM120B, BTN3A3, JMJD6, SNX15, PRL, PARP9, ATP2A1, HIVEP2, KLRG1, BST1, CREBZF, DXO, RABGGTB, ZNF3, PTK2B, FLVCR2, NDRG4, PKM, MAPK12, TACSTD2, STX16, CAPS, PSMC5, CMTM3, ZFP36, BACE2, METTL17, GPR137B, PDE1C, MMP19, STON1, LAMA2, DDX39B, CCL13, ATXN2, CCNL1, SGK1, NBPF20, PSMG2, GLUL, PLSCR4, TMEM147, PSMD5, MAN2A1, SLC66A3, PPARG, WNK4, FAIM, FAM162A, DHRSX, GEM, LASP1NB, CYRIB, APOL3, ZBED11, FLNC, HIGD2A, ENO3, ZNF512B, STK17B, ZNF524, PPL, REEP5, FKBP5, USP18, STAC, IFIH1, ASXL1, MMP16, P4HA2, KMT2B, PLTP, TYMP, POP4, MAN1C1, BCAM, CTNNAL1, AKNAD1, CHKB, EDRF1, NMB, TMEM234, LGALS3, WSB1, SPEG, CAP2, MNS1, MPV17, CDK15, CTSS, TMEM253, CORIN, NPR3, SNX2, CNST, IDS, PRSS53, TUBGCP6, SPIN1, SAMD11, HNRNPC, ZNF608, NFXL1, MPP3, KEAP1, EZR, LAG3, TGFBR2, WNT7B, FIBIN, FMOD, POMGNT2, PLOD3, KLF7, SFR1
Column: DataSheet3.xlsx-Supplement_3A-1166_common_elements_in_MSC_and_Fibroblasts; DataSheet3.xlsx-Supplement_3B-Unnamed_2; DataSheet3.xlsx-Supplement_3B-Unnamed_7
Caption: Click here for additional data file

Paper: PMC9714459 (part 1 of 4)
